Paper: PMC8562720
Gene lists read by software from the paper's tables and supplementary files (Rummagene). Names were converted to human gene symbols, whatever the organism studied; row order is not kept.

Column: Table_1.xlsx-Hypoxia_and_CAF_signature-Buffa_hypoxia_signature_15_genes
Caption: β-actin messenger RNA (mRNA) level. The primer sequences for each lncRNA are attached in **Supplementary Table S1**  Primer sequence of the Ti-lncRNA signature genes, and hypoxia and CAF signature  Click here for additional data file
Genes (15): SLC2A1 ACOT7 ADM ENO1 P4HA1 PGAM1 VEGFA TUBB6 TPI1 MIF ALDOA NDRG1 CDKN3 LDHA MRPS17

Column: Table_1.xlsx-Hypoxia_and_CAF_signature-Nurmik_CAF_signature_8_genes
Genes (6): COL11A1 ITGA11 MFAP5 PDPN TNNC1 FAP
